Paper: PMC2694689
Source: Rummagene, which extracts columns of genes from supplementary tables. Genes are given as human symbols even where the study used another organism, and not in the table's order.

Column: ddp177.nxml--Locus_Gene
Caption: Of the **1**  T1D-associated SNPs tested for association with RAAFF3IFIH1CTLA4IL2IL2_IL21IL7RCCNHCFTRNRP1ERBB3C12ORF30KIAA0350PTPN2CD226C20ORF168
Genes (12): AFF3, CCNH, CD226, CFTR, CLEC16A, CTLA4, ERBB3, IFIH1, IL2, IL7R, NRP1, PTPN2
